Paper: PMC6030693
Gene lists read by software from the paper's tables and supplementary files (Rummagene). Names were converted to human gene symbols, whatever the organism studied; row order is not kept.

Column: EMBR-19-e44578-s004.xlsx-Sheet1-Unnamed_10
Caption: therefore cross‐referenced our adhesome data with an Rcc2 pull‐down assay performed from HEK‐293T cells (**Table EV3**)  Table EV3  Click here for additional data file
Genes (1475): SLX9, SLTM, FAR1, EIF3C, SRSF3, VPS25, UQCRFS1, MRPS25, EIF2A, FBXO28, RBM26, CHTOP, PAF1, MARK3, NOL11, VKORC1, LSM4, WDR43, RPL19, PPIL4, NUP43, SEH1L, CETN2, CAPRIN1, HSPA1A, CCDC124, GSPT1, CTNNA1, SSBP1, RBM12B, SEPTIN11, ANXA6, LSM1, DRG1, RALY, CDC42, NUP58, POLR2C, SUPT6H, CSDE1, VIM, PTK2, RPL27A, RPF1, FLII, TRAP1, RPL30, HNRNPA2B1, YTHDF2, DDX55, TXLNG, FAM50A, DNAJB6, PPP2CA, MAGEB2, SNRPD1, STT3B, SMG9, USP39, MRPL13, CSTF2, RPS20, DDX24, RPL7, DSG2, GLUD1, MTHFD1, PUM3, RDH11, PDIA4, FBXL12, MRPL48, VDAC3, SLC25A22, DDX20, BICD2, MTHFD2, SUPT16H, CHERP, SNRPB, EEF1A2, DDX56, XPO1, LIG3, FAHD1, DHX36, TUFM, RPS25, SARNP, GTF2I, FUBP3, COPZ1, ZNF346, DKC1, RPS21, NKRF, RRP7A, CLTC, LMNB1, SRPRB, CCDC137, CSNK1D, PUM1, RPP30, SEPHS1, BUD31, COPS6, WDR5, GNL2, DNAJA3, MRPS11, ESF1, HNRNPH1, RBM8A, DERL1, EMC1, RPS27A, MDN1, ILF3, PRKAR2A, YBX3, BRIX1, ABCF2, CHD4, NR2F2, BMI1, SUN1, LIN28B, LUC7L2, ILF2, MTDH, PINX1, PDCD11, RPSA, UPF2, NVL, APEX1, POGZ, HELLS, CSTF3, RAD21, PABPN1, EEF1A1, FCF1, ECI2, AP1G1, ERC1, SRBD1, NUP98, RTCB, CEBPZ, CNOT9, MPI, GNPDA2, HOXD13, CDK9, LUZP1, RFC3, TIMM17B, MAP4, CACYBP, EIF2B4, ATXN2, EIF2S3, CAPNS1, RPL37A, NUDCD2, RPA3, SDAD1, CBX1, NAA50, TOE1, SUGP2, SF3B3, TIMM23B, NSMCE2, LSM12, SBDS, UTP4, ANAPC10, POP5, CS, TIA1, MRPS7, EEF1D, NONO, RPL27, CCNK, ELAVL2, OTUD4, NUP107, FXR2, HNRNPH2, POLR1F, NOL6, RAB5C, NDUFS3, RPS18, SNRPE, SKIC3, MRPL4, CPT1A, NUP205, PIN4, CPSF1, TCEA1, TBC1D1, SLC3A2, DHRS7B, H1-2, RBM3, HP1BP3, XRCC5, TBC1D4, BRCC3, EMC2, PRRC2C, CD2BP2, LYAR, UTP14A, DDX42, IGF2BP2, WDR74, TCERG1, FIP1L1, ATP5F1A, KPNA2, BABAM2, PRPF4, ANAPC7, SF3B6, PRPF38A, EIF3D, PWP2, MED4, AIMP1, RPRD1B, NLE1, SNX2, ZFC3H1, HAUS4, KLF16, PLK1, SRSF1, SETD3, KCTD12, FKBP3, HNRNPR, RBBP4, VIRMA, MED23, CNOT12, MSI2, C1QBP, RANBP2, SFPQ, BZW2, H2AC1, UQCRC2, RAVER1, TCOF1, CNBP, TECR, H2BC11, CKAP5, MTPAP, XRCC6, MAP3K8, CCNC, EIF3I, HSPA8, ABT1, RPL7A, RNPS1, UBE2S, BMS1, CNPY2, WDR18, CDC123, ARPC5L, MICOS13, HERC5, MRPL49, RBM19, RPL7L1, PANK4, BOP1, SET, HNRNPA3, DUSP12, ATP5MG, RPL35A, NSA2, PRPF6, EIF4E2, RSL1D1, H3C15, MYH9, TOP2B, TARS1, UCHL5, MAP7, HSPA6, HADHB, ARPC2, SRP9, NEMF, NELFE, CIRBP, LONP1, NDC1, TUBG1, DIS3, IARS1, NIFK, H3C1, EIF3M, NUP188, RACK1, PHB1, SEPTIN7, EMC3, PSMD2, PPP1R12A, PNPT1, MECP2, BAIAP2L1, KRTCAP2, RDX, H2AZ1, PSMC4, PSMC3IP, POLR2L, VRK1, DDX41, CKB, MED7, IPO7, DDX17, RBBP7, HNRNPDL, CCT7, MAPRE1, LUC7L, EXOSC8, EIF4E, ADNP, TXLNA, DDX51, GTF2H3, RTCA, KIF2A, SLC16A1, EMC4, SSR3, G3BP1, MRPL2, PURA, XRN1, CCAR1, GTF2F2, NPM1, DIDO1, RPS28, RPL22L1, SNRPB2, GEMIN6, GNAI2, NSMCE3, RCN2, COPB2, GAPDH, WDR36, HLTF, OSTC, PSPC1, FNDC3A, RCL1, SNRPF, GTPBP4, RPL26L1, ISY1, MCM7, WDR75, RPL4, SART1, TIMM44, STOML2, RPL5, COIL, DNAJC2, GTF3C3, GRWD1, SP1, GEMIN7, EIF4A3, RPS17, RRP1B, RTRAF, HDLBP, BAZ1A, ETF1, GNL3, MRPL53, CKAP4, NAA40, KDM1A, MCM4, MRPS17, DHCR7, TLK2, NOL8, MRPL50, LRPPRC, API5, EEF1E1, TUBGCP2, LARP1, CCT5, EEFSEC, CHLSN, TXNL4A, USP10, TMA16, SLC25A6, ATP5PD, SRRT, RPS5, CDC5L, PUF60, SMARCA5, CERS2, CBX8, SF3A3, MGST2, DDX52, MKI67, SRPRA, ADAR, GYS1, AP2A1, POLB, RPL23, ELAVL1, ACTR6, EEF2, PGAM5, SMC5, GAR1, TEX10, TADA1, DDX21, NOC2L, RACGAP1, RNF40, EWSR1, PSMD13, NHERF2, AP2A2, TPR, UBE2V2, MRPL23, RPL21, SMNDC1, CLASP1, RPL10A, UTP20, NUP42, SF3B2, NOP14, NAA10, SF3B4, NCAPG, THOC7, HSD17B12, RPL8, CAV1, POLDIP3, PMPCB, ARMCX3, MRPS22, CCAR2, PSMD6, METAP2, TIMM50, THAP11, MCM3, KTN1, HSPA5, DBR1, BTF3, IKBIP, FBL, SMARCA1, CDCA8, RCC2, CTBP2, RPS11, RAP1B, NCKAP1, CCDC8, RAD50, FTSJ1, EIF3G, CRTAP, WDR3, HMGB3, CALM3, EBNA1BP2, EIF6, ARRB2, FYTTD1, PCF11, ACTR1A, G3BP2, RUVBL1, HNRNPA1, PHF6, RPLP2, SRSF7, CPSF4, RPN1, RPS26, NXT1, DDX3X, DYNLL2, IFT27, TSLIG3A, ZNF24, POP7, UTP11, RPL9, GNB1, PSMD7, RPL22, DDX10, IMP3, SACS, RPL23A, SEC61A1, TOMM40, CLASP2, DDX54, IMMT, TRAM1, POLR1C, PRPF3, ZNF326, MRPS18B, BACC1, CNOT8, BRK1, POLR2B, HEATR1, PSMB5, KDELR1, RBM15, EIF4A1, URB2, CPNE3, SCCPDH, UFD1, PSMA5, PSMD1, CENPB, IPO4, NOP10, DYNLT1, MSI1, YEATS4, NUMA1, TAF15, PCID2, MARCKS, CLPB, CSNK2A2, IGF2BP3, DDRGK1, PPP1R10, ELOC, RPL14, RBMX, MRPL43, NAA15, MED27, RPS10, HDGFL2, SMC2, PPIE, SMARCC1, EPRS1, NACA, CSTF1, TAOK1, LMNA, SMCHD1, BCLAF1, DTYMK, TRIM24, RPL36A, RFC4, SCAF8, ACAT1, LRRC59, HNRNPUL2, TMPO, UTP6, EIF4H, IBA57, VDAC2, DDX39B, RFC1, MRPS10, EXOSC6, CHCHD3, HNRNPK, YLPM1, ANP32A, PNO1, CFAP20, MRPL39, ERH, CYFIP1, XRCC1, TOP1, DLST, IQGAP1, NSUN2, HMGB1, DNAJC9, POLR2G, PLOD1, ACTR5, APTX, LRWD1, GATAD2A, RPS6, FUS, RCC1, GRN, CSNK2A1, ACIN1, DNAJC21, PPP1CA, GNB2, ARF4, NCBP1, PDCD5, RPL28, HNRNPD, GTPBP10, PCNP, EIF3B, DARS1, PTBP1, HNRNPH3, EMC6, MTX2, IGF2BP1, HSPA9, CCT3, IDH1, SEC13, RAC1, AQR, CMAS, POGLUT1, CSNK1E, JUN, PPIL1, CPSF3, PAK1IP1, ORC4, SLC25A11, MRPL15, HSP90AB1, SRSF10, APOBEC3C, PAWR, ZNF22, ALDOA, ASB6, PSMA6, LMNB2, H2AC20, TFAM, MCTS1, ABCE1, TSR3, PIH1D1, COPS3, RPL10, PPIA, RPN2, DDX39A, CHD1L, TIMM13, CTBP1, CPSF6, BCKDK, MRTO4, NF1, SRPK2, EIF2S2, RPF2, SRP72, PRPSAP1, SYNCRIP, GATAD2B, ERLIN1, PDHA1, NSMCE1, DPF2, TFB2M, ISG20L2, RPL38, METAP1, MBD3, PPP1CC, TBL3, SF1, CORO1C, LSM2, UFL1, MAP4K4, GNG12, EIF3K, TAOK2, TJP1, PSMC6, IDH3A, DNAJB11, GTF3C2, MT-CO2, FAM120A, WDR77, MRPS26, SNRPG, BCAS2, ARL3, SERBP1, PCNA, EXOSC1, NMNAT1, NIP7, AFG3L2, NDUFAF3, AMOT, NUDT16L1, AAAS, QKI, ADD3, LSM3, ECH1, MRPL1, CHAF1A, RPS15, COX7A2, MRPL37, ARCN1, DDX1, PTGES3, PDCD2, MT-ATP6, DYNLL1, RPL6, EXOSC7, EIF4B, PDK3, ZC3HAV1, DHX30, HDGF, NAP1L1, EIF3H, RPL12, NUP133, ALDH18A1, DHX37, RPL35, RPL26, HMGB2, LARP4B, GNL3L, ZNF638, RBM10, RPL29, POP1, EIF2S1, ZC3H11A, THOC6, CEP41, INTS2, PRPF8, PRPF31, IMP4, SHANK3, UBE2N, RBM39, FLOT2, FMR1, RPLP1, PYCR1, RANGAP1, YWHAB, CNOT1, RPS29, DOCK9, MRPL12, MOV10, EML4, STUB1, EMG1, TRMT112, YME1L1, AFG2A, MPHOSPH10, PKN2, SSB, STAU1, PYCR2, EMD, UBTF, CLNS1A, GLYR1, ASF1A, RPS24, RPRD1A, AP2M1, MAP3K11, MRPL19, MTHFD1L, GCN1, ADRM1, PES1, NFYC, UPF3B, ISOC1, UTP15, NUCLEOLIN, NDUFA9, HNRNPF, PHIP, FEN1, PUS1, NUP37, IK, ATIC, PCBP1, SEPTIN8, ALKBH5, EIF4G2, MTRES1, VPS26A, PLEC, SSRP1, THOC2, ACLY, PRMT5, EXOSC4, VDAC1, RPS8, GTF3C1, NUTF2, UTP23, MORF4L1, EXOSC9, EZR, TIAL1, RPA1, POLR1H, DNAJC8, CAND1, DENR, YARS1, NAT10, SF3B5, CUTC, TSR1, EXOSC2, SLC25A1, GET4, MRPS14, RPS7, NUP88, ERCC3, WDR33, IFT25, NOP58, DHX57, RPS3, HAUS7, LARS1, SLBP, CHID1, U2SURP, RPP40, RAB12, DNAJC13, VPS13B, COPG2, RSBN1L, SNRPA, MCM5, DOCK7, MYCBP2, RPP14, ANKRD17, MTREX, RADX, PRPSAP2, MED17, PURB, MRPL11, ECT2, RNF20, RPL15, ATP5F1C, DAP3, SKP1, AURKB, EIF3E, RBM25, SFXN1, RAB8A, XRN2, TCP1, MRE11, EEF1B2, KIFC1, PDCD6, SPTBN1, DOCK11, ORC5, FTSJ3, MCM6, RPA2, TRMT1L, RBMX2, ACOT9, RPS19BP1, KIF23, DHX29, SKIC2, DDX50, SMC1A, ZMAT2, RFC2, ACTL6A, RSU1, CYCS, WDR82, HCFC1, TRIP12, ATP5ME, U2AF2, SUPV3L1, COPS4, EIF5B, POLR2H, SIN3A, MACROH2A2, MATR3, TOMM34, SNRPD2, ATP2A2, DNM2, PCBP2, ASCC1, HSPA4, HEXIM1, H1-10, ANP32B, RNASEH2C, NFYA, MGST3, NUDT5, UXT, RNF138, PSIP1, BUD23, FNBP4, ADD1, ERP29, PPP3R1, ERLIN2, RAN, EIF1, SNRPA1, TARS2, ATP5PO, SENP3, NUDT21, HNRNPAB, PDHB, CTR9, FUBP1, MAK16, ASCC3, MRPS9, CCT2, RPL36, EIF3J, RECQL, TFAP4, H2BC14, GOLGA2, HUWE1, AFDN, SUB1, PPIH, PTRH2, CDK7, MCM2, SH3BP1, HNRNPC, PDS5A, TMEM43, SF3A1, WDR89, EEF1G, CUL4B, CDC42BPB, DDX47, RPS2, EDF1, SAFB, DCAF13, EIF2B1, CDC40, MPHOSPH6, SRP68, SNU13, MMGT1, WBP11, NAA30, BAG2, NSMCE4A, AHCTF1, UBAP2, NCBP2, RPS23, EFTUD2, NEK6, DLG3, NTPCR, DAZAP1, RPL11, GLA, CCT6A, HNRNPL, NARS1, AGK, PPIL3, DDB1, ZNF207, MRPS5, NUP93, URB1, CSNK2B, DNMT1, TP53, SF3B1, UQCC5, AIFM1, OGT, PRPS2, PPIB, RPL18, RPL34, RPS19, PLRG1, MRPS23, SNW1, MYBBP1A, TARDBP, SRSF2, PRPF18, PAM16, PPP1CB, KIN, MYO5A, DCAF7, HSP90AA1, XPO5, RPS27, NUP85, ERAL1, PNN, HARS1, C12orf43, DDX6, MRPS27, ZC3H13, PRKDC, FRG1, RPL32, VARS1, RUVBL2, UPF1, PSMC5, THRAP3, UBE2I, DHX16, RPL3, SMC3, COPB1, COPA, STIP1, CCT4, STEEP1, UQCR10, ATP5MK, NCAPD3, VAPA, ATAD3A, HADHA, RBM28, HACD3, ANXA2, PGD, CENPV, NUFIP2, EXOSC3, SMARCD3, NSUN4, EIF4G1, PABPC1, WARS2, KPNB1, SON, MPG, NOP2, MRPL45, YTHDC2, CSNK1A1, OLA1, DECR1, SPOUT1, SGPL1, RPL31, C1orf35, LLPH, MRPL46, CNOT10, EIF3F, SKIC8, PSTPIP2, FAF2, TFB1M, SPIN1, WDR12, HS2ST1, HNRNPU, DAD1, ZNF598, MCAT, TSG101, RPS3A, CHAF1B, GTF2B, TMEM33, STRAP, PHB2, TOMM22, DHX9, MIOS, LARP4, DCUN1D5, NGDN, RPS4X, BUB3, EXOSC5, GIGYF2, VAPB, DLAT, FSAF1, KRR1, NPM3, CNP, CEP170, AGL, NOP16, RPL13A, DNAJA1, PSMD4, KRI1, EIF3A, BCAP31, DNTTIP2, MDC1, XAB2, RFC5, ZC3H15, NOC3L, DNAJB1, SMU1, GHITM, CC2D1A, LBR, TUBGCP3, MOGS, AFG2B, H2AC4, SRSF5, CWF19L1, IQGAP2, IRS4, YBX1, ZNF622, KIF20A, DDX18, GLIPR2, RBM14, UBAP2L, SWAP70, DSN1, BAZ1B, LAS1L, CCT8, LRRC47, MTA2, MRPL33, PRRC2A, SLC39A7, RARS1, DDX27, SNRNP200, GNAS, RPS14, CNOT7, RPL18A, SRPK1, ZCCHC3, PA2G4, NFS1, MBNL1, C8orf33, SPTAN1, PCGF6, SRP14, MAP1B, EIF3L, MRPL44, BYSL, RPLP0, DNAJB12, COPE, SHMT2, AP1B1, PTGES2, AP2S1, DNAJC19, EXOC4, HSDL2, SRP19, PARS2, PRPF40A, EIF2B2, NOP56, CDV3, YARS2, H3-7, RSL24D1, KAT7, MYL12A, CUL3, CBX5, PSMC2, NDUFS8, DYNC1H1, TSFM, EIF2AK2, SCAF11, SUPT4H1, NDUFA11, FXR1, AIMP2, TFCP2, PDIA3, HSD17B4, TACC2, SMC4, DIMT1, EIF1AX, CKMT1A, MYL6, TTC21B, PDS5B, ELOA, RPS9, CKAP2, RPUSD3, PRPF19, NHP2, PPFIA1, GNAI1, DARS2, RNF2, MRPL40, UTP18, NSDHL, RRP12, RPS12, ATP5PB, TRIM33, SNRNP70, CBX3, MRPL9, SURF6, FARSA, PHF5A, ZNF280C, UHRF1, TMEM109, BCCIP, MTF2, KIF2C, CDC73, PDAP1, SMARCB1, RAE1, SEC14L5, NUP160, SEC22B, CHRAC1, PIN1, TSLIG3B, MAGT1, NDUFA10, MRGBP, EIF5A, RO60, MAGOH, PAK4, SLIRP, TPT1, NOL7, PYM1, PPAN, HNRNPA0, KCP, NXF1, COPG1, LARP7, ZNF787, TAMM41, CUL1, MRPS35, SND1, NTHL1, ALDH3A2, YWHAG, TBL2, POP4, DDX5, SSR4, UBR4, H4C1, DNAJA2, SNRNP40, MRPS28, POLR2A, YTHDC1, POLR1A, MVB12A, P4HB, MAP1S, GOLGA3, DTD1, RRS1, THYN1, SLC25A3, MRPL41, ABCF1, HDAC1, TP53BP1, PSMD3, NUP35, ZCCHC9, MSH6, CTCF, MYH10, DNAAF10, SRSF9, MTA1, ST13, WDR55, MRPS34, PELO, RRP15, DHX15, OAT, ALYREF, IRF2BP2, SLC25A5, PABPC4, KHSRP, RRBP1, DDX49, RPL13, BTF3L4, HYPK, HNRNPM, SMARCA4, SRSF6, SEPTIN9, LIMS1, DHX8, EIF4A2, RIF1, SNRPD3, TRIM28, NMT1, CDK1, ORC6, MRPL14, BRI3BP, FARSB, CHTF18, SRRM1, IGHMBP2, TARBP2, POLR1E, MAP7D2, TBP, MRI1, SYMPK, KHDRBS1, EGLN1, MRPL38, ATAD5, ACADM, DDOST, HIGD1A, U2AF1, DPM1, GNAI3, RPS13, AMZ2, RIOX2, LUC7L3, MAZ, BABAM1, NOLC1, PARP1, MRPL3, SMC6, COLGALT1, ZFR, MACROH2A1, RPS16, CTNND1, RPL24, NUP214, DIPK2A, DIAPH1, KARS1, ANP32E, PPIF, ACOX1, EXOSC10, TOP2A, PRPS1, CDC27, TRA2B, MSH2, MSN, ERP44, PREB, DDX23, RPL17, NAP1L4, HYOU1, TMA7, RPS15A
